Gene lists read by software from the paper's tables and supplementary files (Rummagene). Names were converted to human gene symbols, whatever the organism studied; row order is not kept.

Genes (12): ALPK1, CAPN5, IKBKG, MEFV, MVK, NLRP1, NLRP3, NOD2, PLCG2, TNFAIP3, TNFRSF1A, UBA1
Column: 40123_2023_Article_839.nxml--Gene
Caption: between human leukocyte antigens and diverse uveitis phenotypes has been observed since the early **1**  A non-exhaustive list of monogenic causes of uveitisCAPN5MEFVTNFRSF1ANLRP3NOD2UBA1IKBKGNLRP1TNFAIP3MVKPSMB8, POMP, PSMB4, PSMA3, PSMB9PLCG2ALPK1

Paper: PMC10776548
